Paper: PMC5019383 (part 2 of 2)
Source: Rummagene, which extracts columns of genes from supplementary tables. Genes are given as human symbols even where the study used another organism, and not in the table's order.

Column: pntd.0004965.s012.xlsx-DVHFs-and-drugs-Gene_symbol
Caption: approved drugs that had known pharmacological action against the DVHFs from DrugBank (Table 3, **S9 Dataset**)  List of DVHFs and their FDA approved drugs.This file contains the list of dengue virus interacting human proteins that have been found to be essential for dengue viral replication along with known FDA approved drugs against them.(XLSX)  Click here for additional data file
Genes (20): ATP6V1B2, AVPR1B, CAMLG, CCR5, CHRNA2, DRD4, FASN, GANAB, HMGCR, HTR2A, IL1B, IL6, JUN, M6PR, MAPK11, NPR2, PLIN3, SERPINE1, SRC, TNF

Column: pntd.0004965.s006.xlsx-hum-prot-more-3-viral-prot-Human_Gene_symbol
Caption: human proteins that can interact with 3 and more viral components is given in **S3 Dataset**  Human proteins that interact with 3 and more viral components.All the human proteins that physically interact with 3 and more viral components are listed in this table.(XLSX)  Click here for additional data file
Genes (25): AFTPH, AMER1, AP1M1, CALR, CLDN1, CLU, CSNK2A1, DDX5, DST, EIF4G2, GAB1, HBB, IFIH1, IKBKE, IRF3, MAVS, PLG, PTBP1, RIGI, SERPIND1, SSB, TBK1, TUBA1A, UBE2I, ZAP70

Column: pntd.0004965.s009.xlsx-Enriched-NonInfect-Diseases-Unnamed_7
Caption: by genetic or environmental factors as given in KEGG database using the tool WebGestalt (**S6 Dataset**)  Enriched non-infectious disease KEGG pathways associated with dengue virus interacting genes.List of statistically significant non infectious disease KEGG pathways, which are caused by environmental and genetic factors, associated with dengue virus interacting proteins identified using Webgestalt. Only pathways that have 3 and more dengue virus interacting proteins and an adj p-value of ≤ 0.01 are selected.(XLSX)  Click here for additional data file
Genes (245): ACTB, ACTG1, ADH1B, AKT1, ANGPT1, AP2A1, AP2B1, AP2M1, APOE, ARHGEF11, ARNT, ATF4, ATF6, ATP2A2, ATP5F1B, ATP6AP1, ATP6V0A1, ATP6V0B, ATP6V0C, ATP6V0D1, ATP6V0E1, ATP6V1B1, ATP6V1B2, ATP6V1C2, ATP6V1G2, ATP6V1G3, ATP6V1H, AXIN1, BAX, BBC3, BCL2, BCL2A1, BCL2L1, BIRC2, BIRC3, BIRC5, C1QA, C1QB, C1S, C4A, C4B, C5, CAMK2B, CASP1, CASP3, CASP8, CASP9, CAT, CAV1, CBL, CBLB, CBLC, CBR1, CCL2, CCL3, CCL5, CCNT1, CCR5, CCR7, CCS, CD14, CD4, CD40LG, CD44, CD8A, CDC20, CDC25A, CDC42, CDH1, CDK1, CDK9, CEBPB, CHEK1, CKS2, CLTB, CLTC, CTNNB1, CTSL, CXCL8, CXCR4, DAXX, DCTN1, DCTN2, DDIT3, DDX3X, DDX5, EGR1, EIF2AK2, EIF2AK3, EIF2S1, EIF4B, EIF4G2, EPAS1, ERN1, F2R, FAS, FASLG, FCER1A, FCGR3A, FH, FLNA, FN1, FOS, FYN, G6PD, GAB1, GAPDH, GSK3B, H2AC18, H2AC20, H2AX, H2BC1, H2BC12, H2BC21, H2BC3, H2BC5, H2BC9, H3-5, H3C14, H4C14, H4C16, H4C8, HBEGF, HIF1A, HIP1, HK2, HLA-A, HLA-B, HLA-C, HLA-DRB1, HMOX1, HNRNPK, HPN, HPSE, HSP90AA1, HSP90AB1, HSP90B1, HSPA1A, HSPA5, HSPD1, ICAM1, IFNA1, IFNA2, IFNG, IL10, IL12A, IL12B, IL18, IL18RAP, IL1B, IL2, IL4, IL6, IRF3, IRF7, IRF9, IRS2, ITGB3, JAK3, JUN, JUP, KAT2B, KDR, KIF23, LAMB1, LCK, LMNA, MAOB, MAPK1, MAPK11, MAPK14, MAPK3, MAPK8, MMP2, MMP3, MMP9, MTOR, MYH14, MYH9, NFKB1, NFKB2, NFKBIA, NOS2, NOTCH4, PCK2, PIAS2, PIP5K1A, PKM, PLAT, PMAIP1, PML, PRKCD, PRKCE, PSMC1, PTGER2, PTGER4, PTGS2, RAB5A, RAC1, REL, RELA, ROCK1, RPS6, SDC1, SDC2, SLC1A5, SLC25A5, SLC25A6, SLC2A1, SND1, SOCS1, SOCS3, SOD2, SP1, SRC, SSB, STAT1, STAT3, STMN1, SYK, TAF15, TAP1, TCF7L2, TGM2, TLR2, TLR4, TNF, TNFSF13B, TP53, TPM4, TRAF4, UBE2I, UBE2J1, UBE2L6, UBE3A, UBR4, VDAC3, VEGFA, VEGFC, VIM, VTN, WASF2, XBP1, XIAP, ZAP70

Column: pntd.0004965.s005.xlsx-Direct-Interactions-Human_Gene_symbol
Caption: the interactions can be downloaded from the database website and is also available as **S2 Dataset**  The consolidated list of direct, indirect and differentially expressed dengue virus interacting genes.This excel file contains the manually curated dengue virus-human interactions that belong to the 1) direct physical interactions, 2) indirect interactions and 3) differentially expressed genes.(XLSX)  Click here for additional data file
Genes (530): ABCD3, ACTA2, ACTB, ACTG1, ACTG2, ACY1, ADGRE2, ADH1B, ADRA1D, AFTPH, AGGF1, AHSG, AIFM1, AKAP1, AKAP8L, AKAP9, AKR7A3, AKT1, ALDH1L1, ALDH3A2, ALDH7A1, ALDOB, AMBP, AMER1, ANKHD1, ANKRD12, ANKRD50, ANP32B, ANXA2, AP1M1, AP3B1, APBB1IP, APCS, APEH, APOA1, APOA2, APOB, APOE, APOH, ARF1, ARF4, ARF5, ARHGEF11, ARHGEF2, ARID2, ARL6IP5, ARNT, ATAD3A, ATP1A1, ATP2A2, ATP5F1B, ATP6V0E1, AXIN1, AZGP1, AZI2, BAAT, BCKDHA, BCL2L14, BDH1, BIRC2, BMS1, BOD1L1, BRAT1, C1QA, C1QTNF12, C1S, C4A, C4B, C4BPA, CAD, CALCOCO2, CALR, CAMK2B, CAMLG, CANX, CAPRIN1, CAT, CAV1, CCAR2, CCDC66, CCDC88C, CCL5, CCNT1, CCS, CD14, CD209, CD38, CD3G, CD59, CDK1, CDK9, CENPQ, CEP135, CEP250, CEP63, CES1, CFL1, CGNL1, CHEK1, CHML, CIP2A, CLDN1, CLIC2, CLK1, CLU, CNOT1, COBLL1, COIL, COL12A1, COL18A1, COMMD1, COPG2, COPS2, COQ8A, CORO1A, CSE1L, CSNK2A1, CST3, CTNNB1, CTNND1, CTSB, CUL3, CUL7, CUTA, CXCL10, CXCL8, CYTIP, DAXX, DCTN1, DCTN2, DCUN1D4, DDX24, DDX3X, DDX5, DDX6, DENND1C, DERL2, DHCR7, DHX15, DHX9, DIRAS2, DNAAF5, DNM2, DNTTIP2, DPM1, DST, DYNC1H1, DYNLT1, EAF1, EAF2, EARS2, ECHDC1, ECI2, ECPAS, EEF1A1, EEF1B2, EEF1G, EID1, EIF2A, EIF4A1, EIF4G2, EMILIN1, ENO1, ENOX2, ENTPD5, ERC1, ERLIN2, EXOC1, EXOSC9, F2, F8, FAF2, FAH, FAM184A, FASN, FGA, FGB, FH, FLNA, FMR1, FN1, FUNDC1, FUNDC2, FYB1, G3BP1, G3BP2, GAB1, GAPDH, GBF1, GC, GCN1, GGA1, GOLGA2, GOLGB1, GPI, GPX2, GSK3B, GTPBP4, H2AC20, H2BC1, H2BC21, H2BC3, H3-5, H3C14, H4C16, H4C8, HACD3, HAUS4, HAX1, HBA1, HBB, HEATR1, HLA-B, HMGB1, HMGXB3, HMOX1, HNRNPA1, HNRNPA2B1, HNRNPC, HNRNPF, HNRNPK, HOOK1, HP, HPN, HPX, HRK, HSD17B12, HSP90AA1, HSP90AB1, HSPA1A, HSPA1L, HSPA5, HSPA8, HSPB1, HSPD1, IFI16, IFIH1, IFNG, IGF2BP2, IKBKE, IL6, ILF2, ILF3, IMPDH2, IPO13, IPO4, IRF3, ITIH3, KAT2B, KDELR1, KIF17, KIF1B, KNG1, KNTC1, KPNA3, KPNB1, KRT8, KTN1, LAMB1, LCK, LMNA, LRRFIP1, LSM1, LSR, LUC7L3, M6PR, MAD2L1, MAGED2, MAOB, MAPK1, MAPRE2, MATR3, MAVS, MBL2, MBP, MFAP3L, MLPH, MMS19, MPND, MPRIP, MRPL12, MRPS15, MT2A, MTERF4, MTF1, MTHFD1, MTOR, MX1, MYCBP2, MYH14, MYH9, NAP1L1, NCAPG2, NCLN, NECAB2, NEFH, NF1, NFKB1, NFKBIA, NFKBIB, NID1, NLRP2, NME3, NOC4L, NOS2, NRBP1, NRGN, NUCKS1, NUCLEOLIN, NUMA1, NUMBL, NUP50, OS9, OXNAD1, OXSR1, PABPC1, PAIP1, PARP12, PCK2, PCM1, PCNT, PCP4L1, PDCD5, PDCD6IP, PDIA2, PDIA3, PDIA6, PEBP1, PGK1, PHGDH, PHLDB3, PIAS1, PIAS2, PKD1, PKM, PLEC, PLG, PLIN3, PLS3, PMAIP1, PRDX1, PRDX3, PRDX6, PRKCE, PRKDC, PRKRA, PRMT5, PSAP, PSMA8, PSMC1, PSMD1, PSME3IP1, PTBP1, RAB18, RAC1, RAI14, RBMX, RBP4, RCN2, RELA, RELN, RIGI, RILPL2, RNASET2, RNF125, RNF213, RPL10, RPL11, RPL12, RPL13, RPL14, RPL17, RPL18, RPL18A, RPL19, RPL21, RPL23A, RPL24, RPL26, RPL27A, RPL31, RPL36, RPL5, RPL6, RPL7, RPS13, RPS14, RPS15, RPS15A, RPS16, RPS18, RPS2, RPS23, RPS24, RPS25, RPS27, RPS27A, RPS3A, RPS4X, RPS5, RPS6, RPS7, RPS8, RPSA, RRP12, RSAD2, RUFY3, S100A6, S100A9, SAT1, SCLT1, SCMH1, SDCCAG8, SEC31A, SEC61A1, SELENOP, SERPIND1, SERPINE1, SERPINH1, SFXN1, SIAH2, SIK3, SIPA1, SIVA1, SKA2, SLC16A1, SLC1A5, SLC24A2, SLC25A1, SLC25A11, SLC25A13, SLC25A22, SLC25A3, SLC25A5, SLC25A6, SLIRP, SMU1, SND1, SPG7, SPHK1, SPTAN1, SPTBN2, SPTLC1, SRFBP1, SRSF11, SSB, STAT1, STAT2, STAT3, STING1, SUGCT, SURF4, SYBU, SYNE1, SYNE2, SYNGR1, TAB2, TAF15, TARBP2, TAX1BP1, TBK1, TCF7L2, TECR, TELO2, TESK1, TF, THNSL1, TIA1, TIAL1, TIMM50, TJP1, TLR2, TLR4, TLR6, TMEM167B, TMF1, TMOD1, TNF, TNFRSF10B, TNFRSF9, TNFSF10, TNIP1, TOB1, TOM1L1, TP53BP2, TP73, TRAF4, TRAFD1, TRIM2, TRIM25, TRIM62, TRIP11, TSLIG1, TSPAN3, TTC1, TTC21B, TUBA1A, TUBA1C, TUBA4A, TUBB, TUBB2A, TUBB4B, TUBB6, UACA, UBE2I, UBE3A, UBR4, UBXN2A, USP10, USP9X, VDAC3, VIM, VPS11, VPS26C, VPS37A, WWC1, WWP1, XPA, XPO1, XPO7, XPOT, XRN1, YBX1, YIPF6, ZAP70, ZNF365, ZNF394, ZNF410, ZNF688, ZW10

Column: pntd.0004965.s011.xlsx-uniquepubmedid-DVHF-Human_Gene_symbol
Caption: replication in publications, as inhibiting these proteins led to a reduction in viral replication (**S8 Dataset**)  Dengue virus interacting human proteins that are considered to be DVHFs.This file contains the list of dengue virus interacting human proteins that have been found to be essential for dengue viral replication as inhibiting these proteins caused a reduction in viral replication.(XLSX)  Click here for additional data file
Genes (260): ACACA, ACTR2, ADM, AKT1, ALPK3, AMPH, AP1B1, AP1M1, AP2A1, AP2B1, AP2M1, APOA1, APOE, ARF1, ARF4, ARF5, ARPC1B, ARPC3, ARRB1, ATF6, ATG12, ATP6AP1, ATP6AP2, ATP6V0A1, ATP6V0B, ATP6V0C, ATP6V0D1, ATP6V0E1, ATP6V1B1, ATP6V1B2, ATP6V1C2, ATP6V1G2, ATP6V1G3, ATP6V1H, AVPR1B, AXL, BAX, BST2, C4BPA, CALR, CAMK1, CAMLG, CANX, CAPRIN1, CASP1, CBL, CBLB, CBLC, CCL5, CCNT1, CCR5, CD14, CD209, CD9, CDC42, CDK9, CDKN3, CHRNA2, CIB2, CLDN1, CLTB, CLTC, CNOT2, COPB2, CSNK1D, CTSB, CTSS, CXCL8, DAXX, DCST2, DIAPH1, DIAPH3, DNM1, DNM2, DRD4, DYNLT1, EEA1, EIF2AK1, EIF2AK3, EIF2S1, EIF4A1, EPN1, EPN2, EPS15, ERC1, ETNK2, EXOC1, FASN, FASTKD5, FDFT1, FES, FH, FOS, FYN, G3BP1, G3BP2, GALNT10, GANAB, GBF1, GBP1, GCH1, GORASP1, GSX1, H2AC20, H2BC21, H3C14, H4C16, HAVCR1, HIP1, HIP1R, HMGB1, HMGCR, HMGCS1, HMOX1, HNRNPC, HNRNPH1, HPSE, HRNR, HSPA4, HSPA5, HSPA8, HSPD1, HTR2A, IDO1, IFI6, IFIH1, IFIT1, IFIT2, IFIT3, IFIT5, IFITM1, IFITM2, IFITM3, IFNA1, IFNA2, IFNB1, IFNLR1, IL1B, IL6, IRF1, IRF7, ISG15, ITSN2, JUN, KAT2B, KDELR1, LCP2, LGALS9, LILRB1, LRIG3, LSM1, M6PR, MAK, MAP1LC3A, MAP4K5, MAPK1, MAPK11, MAPK14, MAPK3, MAPK8, MAPK8IP2, MIF, MUC2, MVD, MX1, NAA35, NAPA, NEK6, NFKB1, NFKB2, NLRP3, NPR2, NRG1, NUCLEOLIN, OAS1, OAS3, OASL, PACSIN3, PDIA2, PDIA3, PFKFB3, PHF2, PHOSPHO2, PICK1, PIP4K2B, PIP5K1A, PKIB, PKN3, PLA2G7, PLIN3, PLK3, PML, PNLIPRP1, PRG4, PRKCD, PRKDC, PRKRA, PRR12, PTBP1, PTGER2, PTGER4, RAB11B, RAB29, RAB3A, RAB3D, RAB5A, RAB8B, RAC1, RACK1, REL, RELA, RELB, RIGI, RNASEK, RNASEL, RSAD2, SCARB1, SDC2, SEC61B, SERPINE1, SHPK, SIK3, SLC5A12, SMAD7, SRC, STAT2, STAU1, STING1, STK32B, STYK1, SYNGR1, SYNJ1, SYNJ2, TARBP2, TBX20, TESK2, TIMD4, TLR3, TLR4, TLR6, TNF, TNFRSF9, TP53, TRIM56, TTK, TYRO3, UBE2E3, UBE2I, UGP2, UHMK1, USP13, USP14, VIM, WASF2, XAF1, XBP1, XIAP, XPO1, ZBTB41, ZNF91

Column: pntd.0004965.s007.xlsx-Enriched-KEGG-pathways-Unnamed_7
Caption: normal biological processes were grouped into broad categories as described at the KEGG database (**S4 Dataset**)  List of enriched KEGG pathways involved in normal biological processes of the dengue virus interacting human proteins.The dengue virus interacting proteins are subjected to pathway enrichment using WebGestalt. Only pathways that have 3 and more dengue virus interacting proteins and an adj p-value of ≤ 0.01 are selected. This is the list of enriched pathways of the dengue virus interacting proteins belonging to normal biological processes.(XLSX)  Click here for additional data file
Genes (550): ABCD3, ACACA, ACTA2, ACTB, ACTG1, ACTG2, ACY1, ADH1B, ADRA1D, AIFM1, AKT1, ALDH1L1, ALDH3A2, ALDH7A1, ALDOB, ALPL, AMPH, ANGPT1, ANGPT2, AP1B1, AP1M1, AP2A1, AP2B1, AP2M1, AP3B1, APBB1IP, APOA1, APOB, ARF1, ARF5, ARHGEF11, ARNT, ARPC1B, ARPC3, ARRB1, ATF4, ATF6, ATG12, ATG5, ATP1A1, ATP2A2, ATP5F1B, ATP6AP1, ATP6V0A1, ATP6V0B, ATP6V0C, ATP6V0D1, ATP6V0E1, ATP6V1B1, ATP6V1B2, ATP6V1C2, ATP6V1G2, ATP6V1G3, ATP6V1H, AVPR1B, AXIN1, AZI2, BAAT, BAX, BBC3, BCKDHA, BCL2, BCL2A1, BCL2L1, BDH1, BIRC2, BIRC3, BUB1, C1QA, C1QB, C1S, C4A, C4B, C4BPA, C5, CAD, CALR, CAMK2B, CANX, CAPZA2, CASP1, CASP3, CASP8, CASP9, CAT, CAV1, CBL, CBLB, CBLC, CBR1, CCL2, CCL3, CCL4, CCL5, CCL8, CCNB2, CCR2, CCR5, CCR7, CD14, CD209, CD27, CD38, CD3G, CD4, CD40LG, CD44, CD59, CD8A, CD9, CDC20, CDC25A, CDC27, CDC42, CDC45, CDH1, CDH5, CDK1, CDKN1C, CEBPB, CES1, CFB, CFD, CFL1, CHEK1, CHI3L1, CISH, CLDN1, CLTB, CLTC, CNOT1, CNOT2, CORO1A, CSF2RB, CSNK1D, CSNK2A1, CTNNB1, CTNND1, CTSB, CTSD, CTSL, CTSS, CUL3, CUL7, CXCL10, CXCL11, CXCL2, CXCL3, CXCL8, CXCL9, CXCR4, DAXX, DCTN1, DCTN2, DDIT3, DDOST, DDX3X, DDX6, DERL2, DHCR7, DHFR, DIAPH1, DIAPH3, DLL1, DLL4, DNM1, DNM2, DPM1, DYNC1H1, EARS2, ECI2, EDN1, EEA1, EEF1A1, EIF2AK1, EIF2AK2, EIF2AK3, EIF2S1, EIF3A, EIF4A1, EIF4B, EIF4G2, EIF5B, ENO1, ENTPD5, EPN1, EPN2, EPS15, ERC1, ERN1, ETNK2, EXOC7, EXOSC9, F2, F2R, F3, F8, FAH, FAS, FASLG, FASN, FCER1A, FCGR3A, FDFT1, FES, FGA, FGB, FH, FLNA, FMR1, FN1, FOS, FYB1, FYN, G6PD, GAB1, GALNT10, GANAB, GAPDH, GBF1, GCH1, GCLC, GCLM, GGA1, GGH, GLUL, GMPPB, GPI, GPX2, GSK3B, HADH, HBEGF, HIF1A, HK2, HLA-A, HLA-B, HLA-C, HLA-DRB1, HMGB1, HMGCR, HMGCS1, HMMR, HMOX1, HPSE, HSD17B12, HSP90AA1, HSP90AB1, HSP90B1, HSPA1A, HSPA4, HSPA5, HSPA8, HSPB1, HSPD1, HTR2A, ICAM1, IDH2, IDO1, IFIH1, IFITM1, IFNA1, IFNA2, IFNB1, IFNG, IFNLR1, IKBKE, IL10, IL10RA, IL12A, IL12B, IL18, IL18RAP, IL1B, IL2, IL2RA, IL4, IL6, IL7, IMPDH2, IRF3, IRF7, IRF9, IRS2, ISG15, ITGB3, JAK2, JAK3, JUN, KAT2B, KDR, KNG1, KPNB1, LAMB1, LAMP3, LCK, LCP2, LDLR, LILRB1, LSM1, M6PR, MAD2L1, MAGED1, MAN1A1, MAOB, MAPK1, MAPK11, MAPK14, MAPK3, MAPK8, MAPK8IP2, MAVS, MBL2, MCM2, MCM4, MCM6, MIF, MMP2, MMP3, MMP9, MRPL12, MRPS15, MS4A1, MTHFD1, MTHFD1L, MTOR, MVD, MYH14, MYH9, NAPA, NF1, NFE2L2, NFKB1, NFKB2, NFKBIA, NLRP3, NME3, NOS2, NOTCH4, NPR2, NRG1, NT5E, NUMBL, NUP50, OCLN, OS9, OSM, PABPC1, PAIP1, PARP1, PCK2, PCNA, PDCD6IP, PDIA3, PDIA4, PDIA6, PECAM1, PFKFB3, PGK1, PHGDH, PHOSPHO2, PIAS1, PIAS2, PIP4K2B, PIP5K1A, PKM, PKN3, PLA2G7, PLAT, PLG, PMAIP1, PML, PNLIPRP1, POLE2, PPP1R15A, PPP2R2A, PRDX1, PRDX6, PRKCD, PRKCE, PRKDC, PRMT5, PROC, PSAP, PSMA8, PSMB9, PSMC1, PSMD1, PSME2, PTGS2, PTTG1, RAB11B, RAB3A, RAB5A, RAB8A, RAC1, REL, RELA, RELB, RELN, RFC4, RIGI, RIPK1, RIPK2, RNF125, ROCK1, RPL10, RPL11, RPL12, RPL13, RPL14, RPL17, RPL18, RPL18A, RPL19, RPL21, RPL23A, RPL24, RPL26, RPL27A, RPL31, RPL36, RPL5, RPL6, RPL7, RPLP0, RPN2, RPS13, RPS14, RPS15, RPS15A, RPS16, RPS18, RPS2, RPS23, RPS24, RPS25, RPS27, RPS27A, RPS3A, RPS4X, RPS5, RPS6, RPS7, RPS8, RPSA, RRM1, RRM2, SAR1B, SAT1, SCARB1, SDC1, SDC2, SEC31A, SEC61A1, SEC61B, SELE, SERPIND1, SERPINE1, SERPING1, SESN3, SIPA1, SLC25A5, SLC25A6, SLC2A1, SMAD7, SOCS1, SOCS3, SOD2, SP1, SPCS3, SPHK1, SPP1, SPTAN1, SPTLC1, SQSTM1, SRC, SSR3, STAT1, STAT2, STAT3, STING1, STMN1, SYK, SYNJ1, SYNJ2, TAB2, TAP1, TAPBP, TBK1, TCF7L2, TCN2, TF, TFPI, THBD, TIRAP, TJP1, TJP2, TKFC, TLR2, TLR3, TLR4, TLR6, TLR7, TNF, TNFRSF10B, TNFRSF17, TNFRSF9, TNFSF10, TNFSF13B, TOB1, TP53, TP73, TRIM25, TTK, TUBA1A, TUBA1C, TUBA4A, TUBB, TUBB2A, TUBB4B, TUBB6, TXNRD1, TYK2, TYMS, TYROBP, UAP1, UBE2C, UBE2E3, UBE2I, UBE2J1, UBE2L6, UBE2S, UBE3A, UGP2, VCAM1, VCL, VDAC3, VEGFA, VEGFC, VPS37A, VTN, WARS1, WASF2, WWP1, XBP1, XIAP, XPO1, XPOT, XRN1, ZAP70
